Paper: PMC11651170 (part 2 of 2)
Gene lists read by software from the paper's tables and supplementary files (Rummagene). Names were converted to human gene symbols, whatever the organism studied; row order is not kept.

Column: pt4c00533_si_002.pdf-106-ST6GALNAC4
Genes (43): GLUD1, TAF12, MLLT6, SRSF3, BAG1, FAM117A, UGGT2, GPR107, ZNF888, MTX2, TSSC4, COQ7, PPP1R2, SECISBP2, ANXA7, CBFA2T3, MFN1, NCOA5, SP140L, BNIP2, MKS1, FOXO3, CLN6, RC3H1, AKR7A2, PRUNE1, POLA1, CDK4, ABCB7, DPP8, SP1, HSD17B12, SMIM7, PPA1, SREBF2, ARF4, UGP2, TRIR, FAM219B, YKT6, ASB1, OTUD6B, BMPR1A

Column: pt4c00533_si_002.pdf-107-TRA2A
Genes (44): OGFR, ATXN7L3, PDIK1L, TMED4, ARHGEF6, TCAIM, SMIM30, FUT4, RPL37A, PSMG4, PAICS, KRTCAP2, TMUB1, ABCC9, TMX1, NEK2, CAPZA1, TMEM248, NUCB1, TTC1, NIPSNAP1, RNF157, PSMC1, CCDC32, SCOC, BZW2, FNTA, DDX19B, VARS2, WDTC1, RPS27A, TMEM184C, TTC14, CTPS2, ZBTB21, YJU2, DDA1, SFT2D1, TCF19, HNRNPK, FN3KRP, TIMM44, MEF2A, GPKOW

Column: pt4c00533_si_002.pdf-108-FANCG
Genes (44): GFER, FAM120B, CASP3, TM9SF3, AARS1, TTL, RPS19, NUDCD3, SDAD1, ATXN10, ATP6V1E1, BSDC1, PEX19, IGF2R, P4HA1, ARRDC3, HMGN4, WSB2, SERINC1, NDUFS1, NT5C3B, MAF1, WASF2, CLNS1A, HINT1, NFATC2IP, KIFC1, HIVEP1, CFAP298, PLA2G12A, GNAI3, L2HGDH, GMFB, MIEN1, CDC42SE1, RHOA, VAMP8, XPO5, C5orf15, MESD, COPS3, UCHL3, POT1, PPM1H

Column: pt4c00533_si_002.pdf-109-BLOC1S2
Genes (45): RPL38, GLUL, VPS4A, G3BP2, CCNY, MRM2, FTH1, RBBP8, VBP1, PSMC3, VPS26A, HMGN2, LDHB, SNRPD1, SNF8, LSM3, ARPC5, HNRNPA2B1, CHEK1, RPS21, MCM2, ELK1, LSM14A, APH1A, SPG21, ZCCHC3, FBL, UBE2I, TMEM43, ZNF384, RPA2, IDH2, SRSF10, RAB10, PBX2, PIGS, PARL, SAE1, HECTD3, UBTF, WDR1, PTGES3, ERI3, KARS1, API5

Column: pt4c00533_si_002.pdf-110-ARL6IP1
Genes (45): PSMC4, ATP5MC3, SMARCA5, MTA1, TARDBP, YWHAG, GUSB, CRK, SEPTIN11, ELOC, NSFL1C, TENT4A, PRDX2, SLC29A1, ZMYM4, EXO1, PAIP2, GABRE, SH3GLB1, WDR62, ERF, CAPN2, ITPRID2, SNRNP70, OAT, UBE3C, OSBPL3, WDR46, UBQLN1, SNRNP200, NUP133, LIMS1, SUZ12, NUCLEOLIN, UQCR11, HGS, PFAS, KBTBD2, VPS37B, ZC3H11A, EIF4E, NAPG, CRKL, GPI, PDHA1

Column: pt4c00533_si_002.pdf-111-CLK2
Genes (44): THUMPD3, WDR75, TOP3B, BAZ1A, PPP5C, FAF1, TMEM181, MGME1, CCDC124, LTBP4, PPM1G, CKB, RCC1L, IWS1, SLC39A10, STXBP1, POLRMT, GSTO1, AMBRA1, TRIP6, PAXBP1, HBS1L, NEDD4L, VARS1, RDH13, PAGE5, E4F1, ORC6, ANAPC5, XRCC6, PIGC, TIAL1, TSR1, NELFA, M6PR, SMU1, PNO1, ZMIZ1, ARAP1, DMXL1, TRAFD1, ARHGEF7, SNX14, CSNK1G2

Column: pt4c00533_si_002.pdf-112-ZCCHC6
Genes (45): TFCP2, EPM2AIP1, MAT2A, MAP2K7, CASP9, DCUN1D5, TTC17, TMED1, GTF3C2, DDX3X, ZBTB17, ZCCHC17, MEIOB, USP11, ARHGAP5, LMNA, ZNF316, RGL2, PPP1R12C, SNAPC4, CLPTM1L, SSX2IP, TSPAN3, C19orf53, GATA1, CCAR2, EIF3B, FKBP5, DNAJB6, BAG2, CSPP1, WDR36, PIP5K1C, FAM78A, YIPF6, DPP9, EDC3, CDCA2, CDC27, TTC27, ITGB1BP1, UQCRFS1, CUL3, BID, CYTH1

Column: pt4c00533_si_002.pdf-113-CHD6
Genes (44): SLC23A2, USP14, TLN1, LRIG2, KIF18A, LSG1, CLSPN, MAP4K4, TAOK2, MAGEA3, USP19, SEC23IP, MRTO4, RPP38, SMCHD1, BLOC1S4, MPZL1, TOP1, PDZD8, RNF167, YOD1, MYL4, KLF1, PSMB6, NUP50, PTGES2, DLGAP5, PNN, ELOB, GPBP1, NEK9, MYO9B, ATAD2, SVIP, DGUOK, ACLY, RABIF, CUL4B, CDK13, TLE3, INTS13, HNRNPA3, STAM, DHX9

Column: pt4c00533_si_002.pdf-114-SPECC1L
Genes (44): SYNJ1, UBE3A, RBM26, RALBP1, E2F3, EPN2, RNF6, TRMT5, DDX1, DOCK11, HDAC7, CEP250, CRLS1, SLC66A1, RNF2, MSH2, SS18L1, CLCN7, ZNF652, MYSM1, PRP4K, KCNH2, PCNT, POLR3A, MBLAC2, MSANTD4, PHC3, POLDIP3, SLTM, FKBPL, CEP57L1, FAABTP, AMOTL1, HIF1AN, UBN1, ACER3, SNX2, ZYX, PRMT2IP, NDUFAF4, EXOC8, NCAPH, SLK, ABI2

Column: pt4c00533_si_002.pdf-115-FAM210A
Genes (45): CHD8, FAM199X, FUNDC2, MOCS2, NUP160, ITGA2B, ELAPOR2, PSMB10, YARS2, ACTR1A, ZNF675, SCAF1, PEBP1, UFD1, MON2, CAMTA1, EEA1, ATF7IP, MARCKSL1, ATF2, FBXW5, RNF182, DIS3L, BRAT1, LSM14B, RPP30, HLTF, EGLN2, RIOK1, MFF, ADI1, TYW1, STARD3NL, IMPDH1, PSME4, EIF2B5, PHF1, GFM1, ANKLE2, C21orf91, DDAH2, CREB5, NDFIP2, ADGRE5, TRIM58

Column: pt4c00533_si_002.pdf-116-STXBP3
Genes (45): ZYG11A, CARD11, VCPIP1, EARS2, CCDC9, AGTPBP1, USP47, ARL3, LPCAT2, TTC9C, CAMK2G, POLR3K, MRPS17, ZBTB10, NUP155, FBXO34, INTS12, OTULIN, USF1, ZDHHC16, TRAPPC14, ZC3HC1, TTC32, GGA2, MAST4, HIPK2, CCDC8, RBM33, COQ10A, LSM7, NUP214, SPINDOC, KAT8, PRPF8, USP9X, POLR3G, PGBD2, CCSAP, VPS37A, TENT2, PODXL2, SLC18B1, RHOH, RNPS1, DDHD1

Column: pt4c00533_si_002.pdf-117-ARMC6
Genes (45): NOL10, UVRAG, PHF6, ZZEF1, RABL6, EIF5B, GALNT2, NCBP2AS2, SMG1, WDHD1, COX6B1, MKLN1, PGBD1, DVL3, JMJD1C, PRMT2, GSPT1, MED15, ZNF787, SLC19A2, CENPA, IGHMBP2, RBM38, ZNF618, CHD9, EHMT1, ZMYND8, USP28, AFMID, CHCHD4, NAA30, TOGARAM1, SZRD1, FAM89B, AQR, DMAC1, GOLGA4, CNOT4, STRIP1, C2CD3, MEN1, EIF2S1, BCCIP, NCKAP5L, KDM1A

Column: pt4c00533_si_002.pdf-118-SREBF1
Genes (44): ACTN1, DHX35, TIPE1, APC, MRPL34, TXNDC16, VPS13C, SIRAL2, EPOP, WDR6, USP45, RAD1, GTPBP4, RAB9A, PAK1IP1, UBR2, UBA1, EIF4G2, DOHH, XPO1, UBE2N, ZCCHC24, NDUFA8, SERTAD2, SEMA4B, MRPL17, ORC2, ANKRD26, DNAH8, ARMC1, ITFG1, FXR2, ABCF3, MGAT3, AGPAT1, BANF1, MPHOSPH10, TMEM39B, CCP110, GALT, HYCC2, TSEN34, TMEM259, NUP54

Column: pt4c00533_si_002.pdf-119-OPA3
Genes (43): STAT1, RNFT1, PRCC, C1orf116, LASP1, SFPQ, MARK2, CCDC14, PPIP5K2, POLR2C, MID1IP1, MAPK8IP3, THOC6, CHID1, GOLGA3, EIF4G3, HCCS, DNTTIP2, MKI67, CAMKK1, C20orf96, SPAG9, ARHGEF39, UTP15, NFKBIA, HECTD4, AKAP11, USP12, MAP3K11, EXOSC2, FBXO31, NOP56, PPARD, CACTIN, PEAR1, F12, KIAA1191, PAFAH1B1, CCNF, PSMB4, RANBP6, DHX36, DFFB

Column: pt4c00533_si_002.pdf-120-USP32
Genes (43): MRPL35, PRRC2A, GALE, SMYD5, ASB6, NCOA6, CAPRIN2, ZNF317, PTDSS1, INTS10, HRC, CNST, LSM12, GSE1, NOTCH1, AK4, NUBP1, BLMH, BIRC6, SRGAP2, EXOSC10, RNF216, KPNA2, AVEN, DHX38, KDM4B, IMP3, STRAP, COA7, TRMT1, NUP205, AIRIM, DENND4B, APOBEC3G, PACS1, GMPR, IFT25, TP53RK, TUT1, ACD, ZNF592, AFF4, MAPK14

Column: pt4c00533_si_002.pdf-121-UBQLN2
Genes (43): C1GALT1, SH3BP5, COLGALT1, KMT5C, BRMS1L, BPTF, MYO16, PRRC2B, ERGIC1, FBXL4, ZNF22, SOD1, CYBA, SULT1A1, PI4K2A, TBCCD1, FAM117B, EEIG2, TLCD3A, B4GALT5, ZC3H13, TIMELESS, METTL16, MICAL3, FADS3, NCALD, TAB1, PRPF38B, LOC728743, CYTH3, RAB14, DDX24, ALDH18A1, ADISSP, ZNF35, CSRNP1, CELSR3, GMCL1, PPP1R15B, MAGEB2, TMSB10, TMEM147, TSC22D4

Column: pt4c00533_si_002.pdf-122-DNAAF5
Genes (45): CORO1C, CPEB1, SAMSN1, NUDT22, OCEL1, RMC1, HELZ, ERCC3, IPO9, PRKCA, ATP6V1D, RBM12B, ZNF714, ISG20L2, PTTG1, DNAAF2, CDC123, ARF6, DDB1, TMEM177, CABIN1, THOC1, KCNK5, CARD10, SUGP2, MYRF, LRRC45, UTP4, PSMD1, DAPP1, ZNF74, MTERF4, ST7, DBF4, NUDT15, ST3GAL4, SLC66A2, CTC1, GOLM2, ZNF217, KAT6A, PPARA, ZNF623, ZC3H14, TAOK1

Column: pt4c00533_si_002.pdf-123-RHOT2
Genes (44): CPTP, CTR9, TSPAN4, DUS1L, NPC2, MACROD1, ZUP1, TYK2, EGLN1, TNIK, KIF14, BLVRB, CYCS, EPS15L1, CKAP5, AHCTF1, NOL9, REEP3, TENT4B, EHD2, PSMB2, PIP5K1A, DDX56, HMG20B, NLK, VDAC1, POLG2, PPIL4, KLF3, NOC4L, PDGFA, CDC26, CLPX, ZDHHC17, DDX51, MRPL14, WDR26, EIF2B4, PPWD1, POLR2F, HELZ2, GRWD1, ACO1, GNG5

Column: pt4c00533_si_002.pdf-124-SGMS1
Genes (44): PPP4R2, TRIM33, VKORC1L1, MAP3K3, YWHAH, DIP2A, CUL9, PRDM15, SLC25A33, ABCC1, REEP6, NFE2, RANBP3, TPRN, C12orf76, L3MBTL3, NUMB, KLHL20, CD3D, TSEN54, ZNF148, SPRED1, DIS3, TYW1B, UBXN7, RAB28, PPP1R37, GALNT5, ATF1, MPZ, UTP6, PSMD11, PSMD12, PAK1, CLSTN3, SFXN5, ZNF34, STAU1, PRDX1, DNAJC16, RERE, STX4, ZNF92, FIP1L1

Column: pt4c00533_si_002.pdf-125-SYTL4
Genes (45): NEK1, ZNF800, PUF60, PER3, NUDT8, IRF2, GLMN, ZBTB2, TARBP1, NDUFS4, ARID4B, SSBP3, ABL1, TEP1, C19orf81, FHL3, ANXA6, UBR3, MRI1, DMWD, NUP188, SPAG5, UNC13B, PATZ1, PLEKHM2, ZFAND5, DNAJC6, ITPR3, KIFC2, WDR44, KIF1B, ABCC10, KIAA2013, WDR43, FBXL5, MBD4, CEBPZ, RUFY1, CD68, HERC4, ELL2, B4GALT4, PLXNB2, ARIH2, B4GALNT1

Column: pt4c00533_si_002.pdf-126-GEMIN2
Genes (43): MAN2A2, ARHGAP35, RAB5IF, MRPL41, MKNK1, CYB5A, CHST10, ZNF280C, RINT1, MEX3B, AGFG1, ABHD17A, FAM174C, METAP1, LRRC42, SEC62, METRN, ZDHHC6, LRCH3, RASGRP2, GPD2, CCNL1, TMEM201, MATCAP1, MAP3K4, QTMAN, INAFM1, PAFAH1B3, GSTT1, IMPA2, OSBP2, NAA25, RNF40, ABCE1, RELCH, MYO18A, LRRC8B, RNF111, LRCH1, PROSER1, PNP, PFKP, PTPN23

Column: pt4c00533_si_002.pdf-127-KMT2C
Genes (44): PREP, CD2AP, TEDC1, PLAGL1, KANSL3, NUP35, DR1, LHPP, MXD1, PDCD6IP, PRKDC, WTAP, POLR1F, SMPD4, ZNF320, OGFOD1, ELP6, ZNHIT2, RLF, NDUFS5, C2CD5, EPB41L4A, PHTF1, ZNF852, NFAT5, EID1, TRIM7, TMEM79, SH2B3, NEK8, YTHDF3, SPR, STIP1, SNTA1, ZNF467, WDR74, TTC4, NEIL2, SCAF4, SLC9A5, AAAS, TMEM63A, USPL1, UQCRQ

Column: pt4c00533_si_002.pdf-128-HERC2P4
Genes (45): URB2, DNAJA2, PSMD5, CDC14A, TLNRD1, CEP170B, BBS10, TPR, GTPBP3, SLC37A3, WDR7, PPM1D, EXOSC3, ZDHHC18, MXRA8, ARSK, SORT1, JPT1, YY1, CACUL1, IL1R1, ICAM5, TMEM115, SPTSSA, SLC25A10, TRUB1, MRFAP1L1, MAP3K20, SNX30, PDHB, LRRC58, PACC1, MON1A, SLC25A46, FGFR1OP2, RPP14, VPS13A, GRPEL2, SMG7, LAMB1, CIC, JARID2, GPHRB, MIIP, SNRNP25

Column: pt4c00533_si_002.pdf-129-PTPRVP
Genes (45): SKI, ATM, FBXL18, DNMT1, MDC1, PRPF40A, MYEOV, COPRS, SLC17A5, HSD17B7, CCNQ, CHD4, ATL2, G3BP1, SUOX, DNAJB1, MRAP2, POLR3D, MSX1, ATP5MK, RANGAP1, RHBDF1, OSGEPL1, NAP1L4, UBE2Z, KNL1, GBE1, ICAM3, RSPH3, HK2, CPS1, MORC2, ATP6V0A2, NRDE2, NAA15, PRR13, ARHGEF1, DFFA, RNF24, EED, DCAF13, WDR55, PUS7L, SLC75A1, MED14

Column: pt4c00533_si_002.pdf-130-SCRIB
Genes (43): TAB2, FGFR3, NEFH, LZTS2, NRF1, NUDCD1, MALSU1, ZFX, REL, ERI1, ACADSB, LPL, SMTN, DIAPH1, ELAVL1, WT1, SOCS4, TNPO2, POLE4, ANKHD1, DPF2, MRPL36, GSTP1, RSBN1, DUSP16, CHUK, CDC73, C18orf54, DPY19L1, TMEM179B, EPS8L1, MTHFS, CSK, ATG4C, ZSWIM6, ECI2, SDHAF2, EHD4, ELP1, AQP10, MTURN, MAGEF1, MRS2

Column: pt4c00533_si_002.pdf-131-LINGO1
Genes (42): INPP5J, GPATCH4, TTF2, RIPOR1, THADA, HERC1, MRPL19, CTSL, GIT2, FAM114A1, UBAP2L, ZSCAN12, TCERG1, VOPP1, FAM120A, ADM5, BYSL, KBTBD8, EXOC2, JADE2, PELI1, C1orf122, SHOX2, AKAP8L, POFUT4, UBE2J2, MTSS2, MPLKIP, BCKDK, ACADVL, NSF, STK25, TRAK1, CPSF1, TIFA, TOMM40, MARK3, AP1G2, DYNLL2, TBC1D24, PANX1, POLR1B

Column: pt4c00533_si_002.pdf-132-ZNF106
Genes (43): ZC3H15, OSBPL11, POFUT3, PPP2R5A, HAUS7, RBFA, MEIS2, CHST11, OSBPL9, MICU2, PSMD2, RANBP2, PIGW, MTOR, RNF19A, PUM1, NFATC1, BRIX1, PIAS2, AK1, KCTD3, SACM1L, INPP5D, DNM1L, GNL3, NANP, PWP1, SLC38A5, GLUD2, SDCBP, NEU3, ENY2, XPO6, PAQR8, NDEL1, UXS1, TUBB4B, LRP6, GATAD2A, CCDC150, ATG5, MAP7D3, CDC20

Column: pt4c00533_si_002.pdf-133-TMEM184B
Genes (45): RBBP5, SLC10A4, TOMM5, ISCA1, CEP290, RBM25, TTPAL, SLC2A13, UBAP2, JMJD4, HTT, USP34, TUBD1, HSP90AB1, UNC45A, ARL5B, IFRD2, COPB2, CASTOR2, FAM168A, NSUN4, MORC3, UAP1, REPIN1, CDC7, SHLD2, KIAA0040, TANGO2, PRKD2, CDK10, ARHGDIB, CSNK1G3, RALGPS2, SLC35E4, MRPS7, RRP7A, MICB, RAVER1, VCL, CCT7, SRRM2, PC, UBE2R2, PKLR, HDGF

Column: pt4c00533_si_002.pdf-134-C22orf29
Genes (43): ABCA7, GABBR1, PLXNA3, OGDH, MAPK15, LPIN1, CPNE2, PRPF4, ERCC1, GTF2I, AURKA, DENND4C, HMOX2, MAP3K7, FIRRM, SNAPC3, BTRC, MAPKBP1, RELT, FASTKD2, ANKRD39, TMPRSS4, SLIRP, NOL11, LARS2, KDM8, DYRK3, BBS12, TOPORS, CIBAR1, SLF1, VSTM4, AKIRIN1, MAK16, BRF1, PANK3, PRSS21, TBC1D1, FOXK2, CLEC16A, CTDSPL, JAG2, NAA11

Column: pt4c00533_si_002.pdf-135-NCDN
Genes (45): THOC2, MSRB1, CD47, ZMYND19, TUBG1, MYLIP, C2orf69, CSNK1G1, NCOR2, PNPT1, CEP19, SUFU, SLAIN2, TCF3, TFDP1, TICRR, NIBAN2, RGS12, GPR137, PHF20, UGCG, SFXN1, PPP1R12A, CHEK2, GAB3, OXLD1, GGA3, INTS6, ULK3, F2R, SRCAP, BCL6B, DAXX, SMIM3, PLEKHH2, RAP1GAP, ZNF580, DCTPP1, KCNE3, RAB5C, SNX27, DHRS2, ZNF620, RPE, CHERP

Column: pt4c00533_si_002.pdf-136-DGKQ
Genes (42): TJP1, SLC30A3, RASA1, CFAP69, PKM, CRTC2, DPP3, CYBC1, SRRM1, PEX6, ZNF281, TBX18, PTGR3, TTI1, SELENOT, ADNP2, SLC44A5, NAB1, ACSM3, GALK1, AKR1C1, AKAP19, ALKBH8, TPST2, XKR3, AUNIP, CLINT1, UQCC2, IKZF4, PIMREG, SIX4, FAM53C, ETV3, TMEM11, PHLPP2, PANK4, FAM13B, CD46, C5orf34, TMEM131, PDCD7, TRRAP

Column: pt4c00533_si_002.pdf-137-SPTB
Genes (42): PPME1, CIAO1, CALML4, HSPG2, ISL2, MCRIP2, CACFD1, NOP16, GSK3B, PBK, ZC3H18, PPFIA1, SEC31A, JUP, SHQ1, DDX23, CBLB, EIF5A2, SPRYD4, LRFN4, CEP170, PSEN2, CCDC88A, CCNG1, ZNF48, MAPRE2, HNRNPH1, ELOVL1, FN3K, HS2ST1, ALKBH1, TPGS1, CCSER2, MTERF3, BOP1, ATRX, PDP2, ZEB1, U2AF1, MAGI1, HARS2, KANK2

Column: pt4c00533_si_002.pdf-138-ZBED4
Genes (44): SIGMAR1, HSPA4, CLN8, MAST3, ABHD18, TAF3, TTLL4, CRACR2A, MAP7D1, ZNF75D, HMG20A, P4HA2, DYNC1H1, PNMA1, NPLOC4, NME4, ERCC6L2, SLC26A6, ADGRE2, NHSL3, FEM1C, NCBP3, SARS2, ANKRD17, BAK1, RCL1, RNF215, CHMP7, ATP11C, SLC33A2, CENPN, CAVIN1, RECQL4, DHX30, GEMIN7, MRPS14, RAB6B, ZNRD2, CKS2, NCKIPSD, DDI2, FANCB, NCLN, SOCS6

Column: pt4c00533_si_002.pdf-139-SLC25A32
Genes (44): DNAJC13, NEURL4, ITPK1, ATP6V1A, ADIPOR2, CTU1, FOXL2, SLC11A1, BST2, ATAD3A, KAT2B, PARP1, ANKRD42, SIK2, TPTE, FBRSL1, SLC35F2, SLC38A2, SELENBP1, ST6GAL1, CCDC6, NBEAL2, DGLUCY, SYT3, NAA40, MIF, RRP9, GLS, HIP1R, FBXL19, LSR, CCL5, APAF1, FARSA, SORD, DNMBP, COQ9, NSMF, TIMM22, PLCD3, BEND7, ATG2A, NOCT, PALM

Column: pt4c00533_si_002.pdf-140-CDK8
Genes (42): RHOC, PIM1, SLIT2, CDCA7L, ZNF576, NEO1, AGAP3, SSU72, DVL2, PPAT, AKR1C2, XKR8, MCM8, TAF2, CRY1, CAPN15, SP4, SLC6A6, ARHGAP39, ZNF324B, LONRF2, YEATS2, ZNF70, SEC13, CENPO, TBC1D23, NDUFB2, CHD7, PYGO2, EIF2B2, ZFP36L1, SH3BGRL2, GPATCH2L, EDC4, GLRX5, NUDT9, AGL, GRAMD4, LGALS1, ANLN, RRP15, SCML2

Column: pt4c00533_si_002.pdf-141-MAPKAPK2
Genes (41): C8orf82, SSB, PROCA1, ZNF770, PCTP, NDUFAF5, GORASP1, ARHGAP17, ZCCHC14, PPP2R2A, PKP4, BCAN, TRAM2, DLGAP4, EMC8, EML4, OAF, SLC36A4, CTSC, ZNF629, TROAP, RARS1, ZBED8, SLC29A4, SPHK1, VSIG10L, SPIDR, FRMD4A, MTFMT, CLASRP, USP38, COL18A1, MRPS5, GTF2IRD1, INF2, BACH2, RIPOR3, PTCD3, BTN3A2, CCNB1, ANK1

Column: pt4c00533_si_002.pdf-142-KRT8
Genes (43): PDE7A, USP10, WHRN, MED27, LDLRAP1, EBP, SHFL, ARRDC1, FASTKD4, TSPAN17, PGAP6, TTI2, C11orf98, ERBB2, SAMD1, BACH1, EXOSC7, OTUD7B, PGAM5, MLXIP, GFOD2, UBE2D4, ORMDL3, ASXL2, DDX47, ZFAT, PRDM10, BMF, RSRC1, ARRB1, LY6E, MTERF2, NFATC3, ZBTB38, KPNA6, FAH, ISG15, ATP1A1, CDYL, RPAP3, PELP1, MPP3, WDCP

Column: pt4c00533_si_002.pdf-143-ID1
Genes (42): CLDND1, PANK1, AFF1, GCFC2, MFSD12, NEU1, METTL1, ANKIB1, TCP1, PML, SLC44A2, NUP62, AHI1, CPEB4, RAP1A, CDC25B, SRPK1, TSPYL4, NIN, TEAD3, BTNL9, CLIC2, HERPUD2, SELENOW, TIMM21, DOK3, SLC22A5, CDC42EP2, FOXP1, AHSA1, RLIG1, KCNK1, LYAR, KCNN4, UQCC1, THUMPD2, UTP18, MYPOP, SATB2, RAI14, RAD18, CHKA

Column: pt4c00533_si_002.pdf-144-PPM1J
Genes (43): SNX33, RBM28, PYCARD, IL40, SIAH2, TRMT61B, PDLIM7, AP5S1, IFNGR1, SF3B3, EAF2, VWCE, MYBBP1A, ATP7A, GPR63, SLC35G1, ZWILCH, IRF3, ZNF286A, NRIP1, PARPBP, SYT10, PNKP, TMEM263, SNRNP48, IER5, DOT1L, FSCN1, ATR, TBL3, AMD1, ERG28, MRPS34, RAD54B, UNC119, TEX10, PTP4A3, NSUN2, INTS2, FAAP100, SLC25A37, ZBTB37, ABHD15

Column: pt4c00533_si_002.pdf-145-METTL8
Genes (42): EXOSC4, HELLS, KLF9, PRR5, YLPM1, CYBRD1, MDN1, LEO1, ZKSCAN2, RRN3, BLTP2, ALKBH5, AGO1, PXN, CD59, LTBP1, SLC16A13, NDUFA10, SYDE2, SAXO2, MAST1, UQCR10, TSPAN14, RNF149, PAGE1, DHRS4L2, STRIP2, GOPC, KLHL18, DNAJC5, ZNF711, ARL13B, LDB1, PEX3, KISS1R, SPATC1L, CERK, SH3PXD2A, ARHGAP27, CSTB, CIP2A, AGAP6

Column: pt4c00533_si_002.pdf-146-WASL
Genes (43): TUBB6, PIP4K2B, BTBD2, GEMIN6, NFE2L3, TCAF2, GALNT10, COPS6, C3orf52, SKIC2, CLPTM1, PRKCI, BCR, KIF3C, LRFN1, TMT1A, PITPNM2, FRAT1, IRF2BP2, ZMYM2, RBM19, AVPI1, SAPCD2, RAB11FIP3, RABGGTB, LAMA5, PRRC2C, TRMU, CSF1, RALB, CHTF18, TRMT61A, GIT1, PSRC1, CCDC138, HEXIM2, CCDC127, KRABD3, DHX15, PLAU, ROMO1, CENPI, SAMD8

Column: pt4c00533_si_002.pdf-147-NCEH1
Genes (40): AP5M1, RSRC2, SACS, WDR24, IER5L, RNF213, NANOS1, SLC12A2, EMSY, CD69, PPP3CA, ZNF234, NSDHL, ID2, CDC42EP3, DUSP14, DNAAF19, CDCP1, ZFYVE19, MACF1, SLC4A2, SH3BP1, PTPN12, TEFM, PACSIN3, ASAP2, MYH10, PGP, PIGL, ROCK2, TRIM65, KHDC1, STUB1, CAB39L, PRRG1, PIK3R3, ZNF184, TBX1, ABCF1, CEP85L

Column: pt4c00533_si_002.pdf-148-SLC7A6
Genes (39): TM7SF2, SPINT1, SNAPC1, FASTKD1, MITF, RAB27B, FDPS, TBCEL, CENPE, IFRD1, MTF2, NHLRC4, EEF1A2, MRPS12, RHBDL1, RAB3IL1, WDR3, SHISA8, PUM3, NBEAL1, EIF2B3, DOCK9, GPSM1, SLC46A1, ATP2C1, CMBL, BUB1, TMEM38B, SRPK2, ARHGAP11B, MCM3AP, CACNB1, PIK3CG, TRAF5, GPS2, RFPL4B, CTSZ, MRPL27, PIAS1

Column: pt4c00533_si_002.pdf-149-LYSMD2
Genes (38): ANKRD50, LYPLA2, RGCC, GAL, TJP2, RAB11FIP1, AACS, ZFYVE16, TM4SF19, INPP4A, FDX2, KAT2A, POLQ, ALDH4A1, TIGD5, RPS26, SCLT1, WDR59, ENTPD1, ORAI1, GPRIN1, CASS4, UBR1, CACNB3, LDLRAD3, PFKFB4, HERC2, BCORL1, TUBAL3, PIK3R4, GRSF1, KYAT1, CBFA2T2, VEGFB, TATDN2, NPC1, ARID3B, NUP98

Column: pt4c00533_si_002.pdf-150-SCG3
Genes (45): VAV1, TBKBP1, MMP17, CDK12, TRIM3, RDH11, NCAPD3, TUBG2, GPRC5B, BTBD3, ZNF865, CCNH, TNRC6B, ZNF771, DUSP19, CD53, TEAD4, SOAT1, ERCC6L, DIXDC1, ACRBP, DDI2, TMEM63B, TCOF1, NUP93, ASIC3, AQP1, STARD9, ZC3H10, ATG4B, CEP83, PIGV, DPF1, RRP1B, RAP2A, CLDN15, UAP1L1, RAB29, LAMB2, SLC8B1, MKRN3, NOAZFP, FBXW2, PIK3R1, TBCE

Column: pt4c00533_si_002.pdf-151-SUSD6
Genes (45): INTS8, PHLDA2, SLC13A3, DHTKD1, CA2, KCNC4, UBR4, TMEM129, CPOX, CSRNP2, QRSL1, FZD4, TTC38, STOM, TOR1AIP2, PDE11A, PWP2, BATF2, APOL4, ELMO1, STX6, PDE4A, NTMT1, HACD1, TGFB1, INTS6L, PLCG1, NOLC1, NUMBL, HPS5, TMOD2, USP35, CUL1, POLR1A, ELAC2, MRPS28, DDX46, SIPA1L3, CLK4, HBD, RNF26, SELENOO, POLG, ASPM, HCN2

Column: pt4c00533_si_002.pdf-152-SDPR
Genes (43): HAPSTR1, ECM1, INTS7, UBAP1, SMAD6, GCN1, RRP8, ENTREP3, PMS1, PIWIL4, FAM43A, TMED8, GABRG3, ANTKMT, MICA, DROSHA, SMG9, NOC3L, ACTR3B, LOC728392, PSPC1, PARD3, CDK2AP1, ESPN, APBB1, ACSS2, CYFIP1, XYLT2, PUS7, ZKSCAN3, USP24, COX10, ANAPC1, LBH, CAD, CBL, RARA, PPFIA3, ZFP36L2, PTK7, RAP2B, MGST3, USP53

Column: pt4c00533_si_002.pdf-153-KIAA1919
Genes (43): SNCG, PEAK1, TOMM40L, THAP8, LUC7L, AGPAT4, RNF208, H2BC12, PLAT, NOP2, KIF20B, CDC42EP4, ZNF572, PRICKLE4, AMPD3, RPUSD1, ARID5B, TRIP10, PDCD11, SYNJ2, PI4KA, WDR47, GTF3C1, SLC25A19, SLC4A7, MAN2C1, SOX5, TARS3, MOB3C, RAD54L, CLSTN1, FTSJ3, TEC, LETM2, HEATR3, SPIRE2, SELENOI, INPPL1, RPP40, MAP2K3, GDE1, KIAA0930, NR4A1

Column: pt4c00533_si_002.pdf-154-CTNNAL1
Genes (40): ABCB9, FOXA1, SLC38A12, S100A6, PTOV1, DNAJC2, MAGEC1, ZNF563, PHACTR1, MBOAT7, IL15, ROR2, ACACA, ASB7, CPNE7, PLOD1, EPB42, HEXIM1, AREL1, RELL2, SLC25A30, CCDC116, ZNF121, IFI30, TESC, CFAP45, LDLR, CDC42BPB, CUL7, ZNF208, DHRS4, KCTD13, MEIS1, ANKRD10, RTEL1, MED11, SLC45A3, TMEM54, FLNA, NR1D1

Column: pt4c00533_si_002.pdf-155-NEIL3
Genes (37): TIMM8A, SNAP47, CD9, GATA5, GNB1L, S100A16, FHOD1, FAM110A, MVD, WNK4, KCTD21, SLC2A14, KCNQ5, SAFB, IGF1R, KNOP1, IL18RAP, UBE3D, EIF4A2, SLC20A1, ADCY3, SHF, FOXD2, DENND5B, RITA1, ADAMTSL5, CEP192, CISH, CCDC85C, OR51B2, ATXN2, SPATA31C2, CA8, PLXND1, HYCC1, ESF1, SPATA31H1

Column: pt4c00533_si_002.pdf-156-HERC2P2
Genes (42): RNASET2, MUC1, SLC2A12, CRELD1, AMIGO2, MC1R, MYCBP2, PHYHIP, KRT10, BCAS1, SEMA4F, SIPA1, H1-10, FNDC4, SOCS2, GADD45GIP1, STK38, TMCC1, TBC1D4, PHF21A, HMGXB3, PTGS1, B4GALNT4, KAZN, TMEM41A, LIMK1, ARHGAP42, CERS6, DAB2, TIPARP, TREX1, GLCCI1, FEV, MINDY4, RFLNB, KCNC3, PHLDB1, RGS19, ATRIP, NFS1, DND1, SCARB1

Column: pt4c00533_si_002.pdf-157-APOA1BP
Genes (38): MT2A, TUBB2B, HIF1A, TP53INP2, ADD2, ZNF846, ZNF445, ZYG11B, CAMK1, PDE3B, MRM1, CLBA1, ACSF2, HYAL2, FAT1, TC2N, PNRC1, MFHAS1, CXCL2, GSTM2, MFGE8, OR2AT4, TENT5B, TMEM223, ID3, NFRKB, HEATR5A, RABAC1, ATP6V0E2, PGR, SLC5A6, SAP30, BUB1B, DHRS3, SPATS2L, BHLHE40, BMS1, GAS2L1

Column: pt4c00533_si_002.pdf-158-PTPRR
Genes (37): TST, CLPB, LUZP1, FBXO41, UQCC5, THAP4, CLUH, PITPNM1, MYO9A, ABCD1, DAAM1, C19orf25, STK17A, LIN7B, INO80C, CAMSAP2, GSDMB, DDN, MLLT11, NHERF1, MEX3A, TNK2, SH2D1B, PYGM, POLR2A, WNT5B, MAGI3, DCXR, DHX37, C3AR1, DCAF5, ACSL4, TUBA4A, ARHGEF25, SCFD2, FDFT1, CTIF

Column: pt4c00533_si_002.pdf-159-HAPLN3
Genes (40): ADAMTS14, URB1, PAGE2B, TEX15, SPARC, IGSF11, SLC16A5, ASPNAT, ASAP1, ISYNA1, RRP1, NRIP3, QPRT, ASAH2B, TECPR2, IL6ST, CDH24, UBE2E2, CCDC85B, ITGB7, SLC25A43, ZNF837, NICOL1, ALDOC, STON2, DDX19A, TCIRG1, ABCB1, KIF20A, GBA2, TUT4, SAFB2, LCOR, CTTNBP2NL, HAGHL, SERHL2, ZNF609, CBARP, H2BC17, TRIB2

Column: pt4c00533_si_002.pdf-160-KPTN
Genes (40): JUND, GEMIN5, PLEKHO1, FITM2, LRRC20, SPG7, P2RY1, SEMA6B, DCBLD2, TNFRSF1B, IL4R, EBLN1, NLRP1, SPICE1, RAB23, PAQR9, MDK, PACSIN1, POLR2L, ARHGAP21, WNK1, SEMA4D, LIPT2, TNFSF9, SLC25A22, IDI1, UBTD1, ARHGAP42, SLC9A2, CSPG5, DDR2, ZEB2, LRCH4, ITPRIP, LRRC8C, REN, ARAP3, ANKLE1, DCUN1D3, CLEC2B

Column: pt4c00533_si_002.pdf-161-CALHM2
Genes (42): HSPA1A, ENO3, GRID1, APOLD1, RYR1, RHOBTB1, NGLY1, CLK1, IQANK1, MROH6, KLHL17, ARHGAP25, ADAMTS3, SLC2A3, LSS, HLX, TMC6, WIPF3, TUBA1A, STARD4, PIK3AP1, ATP8B2, SFMBT2, EMP2, PLCB3, TTC3, NPIPB15, HEMGN, TAF5, HSPE1, AHDC1, SPIN4, E2F5, MPDZ, ING1, NLRP6, NUDT18, IL27RA, DNAJB4, PM20D2, NOL6, TMEM91

Column: pt4c00533_si_002.pdf-162-ITGA5
Genes (40): MARVELD1, CPNE1, SGK1, KICS2, NYAP1, LCAT, GAB1, ATAD3B, EYA3, SLC25A29, TBC1D10C, FNBP1L, TSC22D2, GPATCH2, ARHGAP8, CLCN2, NHERF2, ZNF692, CRTC1, IGSF10, REM2, TEX2, SERINC2, CORO6, PLPPR2, MEF2C, CCDC102A, CCDC86, TIMP1, CAMK2N1, ITIH5, TBX19, FBH1, PLPP2, SAMD4A, NEK6, SLC19A1, CDKL1, ILRUN, CNKSR1

Column: pt4c00533_si_002.pdf-163-HBG1
Genes (42): WFIKKN1, TNFRSF21, APOE, HS3ST3A1, SALL2, CNKSR3, CYP51A1, ZC2HC1C, TYSND1, GDF15, HS6ST1, STK17B, ERCC6, VWDE, VAV2, H1-2, BTN2A2, GIPR, DHCR24, TRMT1L, BRI3BP, RFESD, H2AC6, SLC12A4, EPHB6, HSP90AA1, HSD17B6, MINK1, EPB41L1, ARHGEF3, LGR4, CNN1, DGKH, STARD8, DUSP5, ANKRD13B, AHNAK, MVK, IRAK2, WDR77, CAV2, PPFIBP1

Column: pt4c00533_si_002.pdf-164-KALRN
Genes (41): CHML, ITSN1, MACC1, BAMBI, HSPB1, FGD6, ARMC9, TSC22D1, HMGCR, SH3BGRL3, LEAP2, TPCN1, PPIC, FBXO17, SHB, DDX10, SLC35G2, FABP5, ARL4A, HIVEP3, APLNR, AMHR2, PIDD1, BAIAP2, NPTXR, KNSTRN, STIM2, MERTK, CCDC68, LARP4B, PLS1, EXOC3L2, ACHE, AGRN, CD276, DUSP1, SVEP1, JUN, PREX1, TUBB2A, CBR1

Column: pt4c00533_si_002.pdf-165-IL1RL1
Genes (37): ZDHHC14, MAP3K6, SPATS2, FZD9, DLX4, ATP1B1, OBSCN, FKBP4, OPN3, RRAD, CD82, NABP1, SLC29A2, TPM2, GALNS, ZHX3, EGR1, LPCAT1, ERRFI1, DNAJA1, LIFR, NTS, FYB1, RNF217, HBA1, SPTAN1, TTYH2, NES, WASF1, BOK, ARSB, FCRLB, BTBD19, TGFB1I1, CYP3A5, GZMM, RNASE1

Column: pt4c00533_si_002.pdf-166-MAST2
Genes (41): KLK13, ICA1L, RRAS, ENPP3, PPP1R3F, ZP3, DGAT2, RCN3, PRF1, PER1, TEAD1, TEAD2, PCSK9, GPR135, HOMER1, IL10RA, NUDT14, HSPA12B, HSPA4L, FGFR4, MBOAT2, HS3ST3B1, ABHD16B, MOB3B, HSPH1, NR2F2, IL16, PTGER3, MTCL1, TUBB1, ITGB5, UTP20, SDC1, FBXO27, FAM161A, DPF3, SCART1, RAPGEFL1, KCNJ8, ZNF280A, ASB9

Column: pt4c00533_si_002.pdf-167-JAK2
Genes (41): CD22, CHORDC1, PRXL2A, SPMAP2L, KIAA1958, RHOB, ADRA1D, RBPMS2, MMRN2, TET1, FOS, EN1, BTG1, SAMD9, PGM2L1, IQSEC1, MST1R, TUBB3, EME2, KIAA0513, TMEM158, ENO2, ANKRD55, ZC3H6, PMAIP1, CASTOR1, SLCO4A1, VASN, CARD6, NPFFR2, IL2RG, ZNF385A, ESRRB, RND2, TMEM51, COL4A2, SAP25, ABHD6, HIC1, FASN, YPEL4

Column: pt4c00533_si_002.pdf-168-GADD45A
Genes (38): GAMT, PDLIM4, PXDC1, PTCH2, TRPC1, ABCA2, CD52, TNFSF13, FOSB, ADAT3, CITED2, RHD, ZDHHC8, RHPN1, GSTM3, SLC22A4, PTPRS, KREMEN2, SIGLEC12, RASA4, ACAP3, SHISA4, NOXO1, NLGN2, TBXA2R, GRK5, ACAT2, PTPRF, PRXL2B, MIB2, C19orf84, GRAMD2B, RHPN2, LYZ, USP13, TXNDC2, OSR2, SDC2

Column: pt4c00533_si_002.pdf-169-DUSP8
Genes (38): LANCL3, IL17RE, ACP5, H2BC26, PROCR, PLVAP, MICALL2, LDOC1, OR4F21, SERPINB9, HSD11B2, DHCR7, CAMKV, SNCA, CD24, HSD11B1L, CYP26A1, FNDC10, FAM120C, ZSCAN5A, FSTL3, CATSPERZ, H2AC17, MMEL1, LIMA1, MAP1A, RHBDF2, GLIS2, CLK3, PDCD1, SPTBN4, KRT12, KLF6, BLACAT1, NRGN, DHH, ENTPD3, RHOV

Column: pt4c00533_si_002.pdf-170-CLIP2
Genes (40): FGF5, FOXD4, LZTS3, HABP4, LSMEM1, PRDM1, HBG2, IL6, COL14A1, DNAJC22, KCNJ14, HBE1, SLC41A1, OR2B6, HBZ, GFOD1, HBA2, CLDN6, FILIP1L, REEP2, SERPINE1, S100A4, LFNG, FNDC11, EGLN3, SMARCA1, SESN3, ATP1B2, FAM131A, IGSF1, VEPH1, KLF15, RBM14, H4C8, THBD, CTXN1, AXL, ARHGEF10, VGF, LGALS3

Column: pt4c00533_si_002.pdf-171-C7orf34
Genes (39): INSIG1, GABRQ, H2BC9, LRRC73, H2AC15, CHP2, DACT3, LRATD1, BMP10, SLC5A3, LIPH, MCAM, SLC17A7, SQLE, CDR2L, HOXB6, HMGCS1, INPP1, SOCS1, HSPA8, GPR153, HBEGF, AOC2, ANK3, H2BC5, PTPRN, TUBB4A, ALAS2, CLDND2, GDF11, MSMO1, ACSBG1, H2AC16, RARG, TERT, MAFA, ATP9A, IFI6, RASGEF1A

Column: pt4c00533_si_002.pdf-172-POP1
Genes (37): STOX1, WDR90, PAGE2, H3C10, TMC6, H2AC8, PHLDA1, TRNP1, H2AC11, H3C12, TINAGL1, PALMD, H1-5, WNT10B, AKAP12, H2AC4, H2BC11, TMSB15A, RTN4R, NDRG2, KRT79, SLC7A8, RASL11A, LRRC4B, AQP3, H4C5, CFAP161, CD44, GNB5, CERS1, PBX3, PDGFB, GPR162, TRIB1, DRD4, COL1A2, TP53I11

Column: pt4c00533_si_002.pdf-173-HIST1H2BL
Genes (37): GP6, TBX10, NTSR1, ITGB3, TAC3, H3C4, TSPAN5, KCNJ4, DHRS9, EGR3, LPCAT4, C11orf96, HOXB5, H4C12, H2AC7, FAM222A, AREG, FCGR3B, GBX2, H3C2, TFEB, GPR183, H2AC13, C12orf75, H4C4, PALM3, H2AC21, SNPH, PAEP, ADARB1, HYAL1, PPP1R27, H2BC21, AKR1C3, SLCO2B1, S1PR3, BOLA1

Column: pt4c00533_si_002.pdf-174-HIST1H1E
Genes (7): C7orf33, H3C7, CCL2, H1-6, H2BC18, H1-3, H3C13
